Paper: PMC3640813
Gene lists read by software from the paper's tables and supplementary files (Rummagene). Names were converted to human gene symbols, whatever the organism studied; row order is not kept.

Column: v1.xml-Table_2-Candidate_Genes
Genes (33): APP, BCL2L1, BCR, CBFB, CCND2, CDKN1B, CDX2, CHEK2, CTNNA1, DDX6, ERG, ETS1, ETS2, ETV6, FGF6, FLI1, FLT3, GAB2, ID1, JAK2, KMT2A, MLH1, MYC, NF1, NF2, NSMCE2, PAN3, PBX2, TCF4, TNF, TP53, TRADD, TRIB1
